Paper: PMC5008274
Source: Rummagene, which extracts columns of genes from supplementary tables. Genes are given as human symbols even where the study used another organism, and not in the table's order.

Column: oncotarget-07-21145-s002.xlsx-Summary-Unnamed_1; oncotarget-07-21145.nxml--Gene_symbol
Caption: Hypergeometric Distribution test (p < 1E-9 for all presented genes). For more details see **Suppl. Table 2**
Genes (14): SYK, ITGA5, IKBKB, RELA, PIK3R1, PIAS2, SRC, MAPK8, CHUK, ACVR2B, JAK2, PTGES3, EP300, CREBBP
